Paper: PMC12721125 (part 76 of 164)
Source: Rummagene, which extracts columns of genes from supplementary tables. Genes are given as human symbols even where the study used another organism, and not in the table's order.

Column: peerj-13-20467-s006.xlsx-c5_go_v2023_2_Hs_symbols-Unnamed_211
Genes (806): RAD21, TULP2, CD36, TNF, SEMA4A, HRH1, RBP4, LRP8, EIF4A3, LRSAM1, E2F8, CEBPA, VCP, CX3CR1, REEP6, LMO2, INO80D, ICOSLG, FBXO43, WNT5A, WNT2, TGFBR3L, PIK3C3, EPHA8, EEF2K, CERS1, SSBP1, PRKRIP1, PRKCB, RORC, LMO7, ROR2, CNTNAP1, UGP2, CNN2, DCTN5, EZR, KIFBP, PDE2A, SIRT2, VIPAS39, CRTC3, PAN3, KNSTRN, KCNA6, ZFP36, FLCN, PTK7, YBEY, XIRP1, CHMP1B, ELOVL1, CBX7, PIGC, ATP5F1A, PRKG2, THRA, MVK, KCNC1, SOS1, MAS1, DAZ1, KCND1, LRRC59, DCST1, IL18RAP, PENK, PITHD1, HDAC6, CCNC, TAP2, RMC1, CSF1, MYRF, KCNK12, SLC23A2, HCRTR1, GOPC, GPR62, EIF4ENIF1, MAP2K1, SYNE1, SOX17, NONO, PEX2, CRLF2, E4F1, EPC2, ITGB2, SASH3, TNFSF4, IRF9, GABRP, RAB8A, TRIP12, SLC2A3, FLOT2, POGLUT2, H3C7, IL11RA, TP53BP1, CASP2, MYMX, PPP2CA, CD28, CDS2, NBN, TAF11L7, DNAJA1, ITGB3, RAB3A, UBR5, FUT8, CACNG1, CYBA, CCNT1, EPAS1, RFWD3, TRMT10C, PPP1R16A, CAV1, CDO1, CDK5RAP3, RRP8, NR1D1, NAIP, MACIR, SIRT1, GRB2, CCDC39, CDH17, CLDN1, TICAM2, MIGA1, CLASP1, CTSS, NDUFB7, SESN2, HPSE, FSTL1, F8A1, NDUFS4, BST2, MEFV, SNX19, CD247, H3C11, H4C16, EML1, OPRD1, PLCL2, EZH2, CXCL12, CRHBP, COMMD1, COL16A1, TAF6, HOXB2, CDA, MED12L, P2RX5, PROM2, CDON, FOSL1, FASLG, CERS2, ITPKA, TFAP2B, TFIP11, TIRAP, NFKBID, SGCZ, FGF3, SPHK2, SLC10A7, CUL3, MXRA8, GPR65, KDM5B, LRPPRC, CEP120, TMEM59, ZDHHC15, EXOSC7, SIX3, ZMPSTE24, MRTO4, FST, DDR2, PDZD4, HBA2, MYH6, LY6G6D, MAGEA2B, MUSTN1, RBBP7, CD44, CEACAM1, PDE6G, FBXO5, CEMIP, SYT9, IMPDH1, THBS1, EXT1, FOXA3, SETD7, JADE1, HMGB1, CFTR, ILK, KPTN, HYAL4, FUT2, SLC26A3, IL17RA, CDK10, H2AZ1, WNT3A, EIF2AK4, GCLC, RPS26, PBX1, MYH9, SLC6A15, GP9, CSH2, TLR9, KCNH3, P4HTM, CLEC12B, HTR2C, CDK2, SLC24A1, PLA2G2A, PLEKHG5, SLC4A5, GSK3A, TOR1A, SOD3, CYP27A1, PLA2G1B, XCL1, PLA2G10, CTDSP1, PRKAG1, CORO1A, GATA3, GLRX3, SLFN12, PPP1CC, SEC61B, SEC23IP, CTCFL, JUNB, SMCR8, HDAC2, MYD88, SNU13, PIK3AP1, OR4F21, MMP11, PPP6R1, PIP4P2, RAB5A, RAB6C, P2RX1, LOC102724560, GET3, HSPA1B, RRS1, SEPTIN6, CRTAC1, SLC18A3, GABRG3, JAK2, CNTRL, CENPF, ANTKMT, CDKN1A, CARD18, FUZ, TOP2B, RAD51AP1, KCNA2, MYBPHL, CIB1, LGALS9B, PTPN14, SLC25A22, CCL1, PIK3C2G, DDX49, UBB, PRLR, PTK2B, DGKD, NTSR1, SMAD5, PEX14, KCNH5, AURKB, PJA2, IRGM, PIBF1, CNTN2, TRIAP1, TEX12, ITM2B, SMAD4, CTTN, CUBN, ECM2, EIF3E, CBL, IFIH1, HIPK4, NIPBL, MAPK11, LIN37, FSCN1, TDRD3, HGS, CDK12, GATA1, CYP8B1, IRAK3, HHEX, GGN, NUBP1, NPR2, VKORC1, FMNL3, FRAT2, DDIT4, EPO, FOXC1, METTL13, SLC19A1, SHOC1, LPCAT2, STARD3, CTNNB1, POU4F2, C17orf75, MRPL10, PTGER1, FLOT1, CATSPER1, IFT20, TMED2, FMR1, LBP, KHSRP, DCP1A, ERAP1, PLEC, PTPRC, PCSK4, LAMA5, DCTN4, EYS, BLTP1, CXCR4, MALT1, GOLPH3, NARS1, MELTF, DHX9, EDIL3, CASS4, ING5, DECR1, NSUN6, DCANP1, CCL20, RDX, P2RX7, IL12A, UBAP1, CDK5RAP2, PNPLA3, FOXO6, FLNA, TENM1, CEBPE, PLEKHF1, OAT, NR4A2, PPP2CB, HAAO, SMAD7, TIMP3, NFKBIZ, FAH, LCE2C, OR2T12, SERPINE2, SYT5, RAB13, RUNX3, GPD2, HLA-E, VAC14, ZFP36L2, NUP43, PATL2, EIF2B2, PTEN, GBF1, CTSH, DYRK4, MZB1, CDS1, DUSP10, SPRR2D, CD40, SCAP, EDN1, LAG3, KATNB1, EGFR, PLCG1, KLF9, RGP1, SLN, CAMK2N2, FBXO38, PIK3R1, ZYG11B, CHFR, UBE3A, NFKB1, GNB1, CCDC88A, BARD1, FERRY3, EAF2, SLC39A10, LMOD3, CNNM4, SRPRB, SDC1, RAN, ITGAV, HLTF, NPM1, CYP7A1, MACROH2A1, SYT11, CDK16, SLAMF1, MLYCD, SLC16A7, GPATCH1, UBE3B, KPNA5, GML, SIRPA, INPPL1, DMRT1, SLC6A5, GAPT, S100A14, IFNA7, CHMP4B, HTR2B, DLAT, SIPA1L2, B4GALT5, YY1, GRXCR2, LRCH4, PPP2R2D, SPRY1, SCRIB, HOXC13, SKA1, TBC1D21, COX7A2L, IL2, SLC9A1, MIXL1, SCGB1A1, PPARG, EMC1, NDC80, KCNAB2, WRAP53, DHFR2, IKBKG, SKA3, CD19, MT1HL1, MMS19, WNT7B, IRAK1, NUS1, NRP2, MEF2A, EXOC6, KCNN4, SLC15A5, C2CD2L, SYT8, ATP12A, COPS8, VPS41, PRKDC, TST, PRRX1, GYS1, ELAVL4, MSX2, SELENOM, TMEM102, PRPF19, FERMT2, IGF1R, RNF19A, CD47, PAK6, OR4C13, PIK3CG, KCNA3, DKK4, DIP2A, ROCK2, KLHL3, TFAP2D, NFKBIA, SLC6A19, SIX1, FCGR2B, CD68, CCNP, DCD, PCDHB7, PIAS1, DDB1, DPT, TREM2, SUB1, SEC24A, PLN, CCDC87, DDR1, TBC1D3C, GDNF, CLDN4, DLX5, GRIK2, SLC19A2, KIF3B, ERCC5, REG3G, IL1B, NUP98, GNL1, RNF186, XBP1, SLC4A10, IFT46, CTSL, HS3ST3A1, DENND1B, FOXF1, TRIB3, SIK2, SLC8B1, PTX3, DDX25, ENAH, RSAD2, GEN1, ITGA7, EXOSC10, GPR35, HSD17B12, NUAK1, VHL, CAT, SYT1, NEDD4, CAPN3, STAT5B, OR2T6, GHR, GUCY2D, WWP2, SMC3, EFS, NOL6, UMPS, CBARP, PADI2, FARS2, LIMD1, SYNE3, KCNN1, IQGAP1, HNRNPU, FKBP6, RNF14, NETO2, DNMT3A, GCM2, NDP, FOXH1, GSK3B, DVL3, TRPV4, MMGT1, RAMP3, CLPB, NOS1, STUB1, PLG, SIX2, NEU3, IDH2, EPHA1, FGFR1, CFAP20, PSMB8, PISD, CCL11, LINGO4, RPL6, GPC3, RSF1, DAPK3, TCL1A, NTF3, SCN9A, NCS1, SYF2, TSPEAR, DFFA, BNIP3L, RHOBTB3, MEF2C, IFNB1, COL4A2, HCK, IGFBP2, IL33R, PDE6B, CHMP4C, HOXA9, TLN1, DPM3, FEZ2, PPIA, OR2A4, MARK1, JHY, HNRNPAB, PPP2R1A, SLC12A7, VCL, DDI1, STON1, NKX2-2, SLIT1, FGFR2, RASGRP1, CLEC6A, RPS7, TRAP1, FOXS1, COL4A1, WNT2B, RUNX1, SCN2B, PIERCE1, SP100, MGST2, L1CAM, BRAF, MYOCD, MPV17L2, PPIB, OBSL1, NLRP6, GATA5, GPD1L, DOCK7, BLOC1S3, HGF, LYZL4, EFNA5, JUN, CFAP90, MTPN, KAT6A, DUSP12, COL13A1, FXYD1, UGT1A9, NDUFAF2, MAP2, DAPK1, PUM2, PDX1, DUSP19, KLRC3, IL23A, CPS1, NOVA1, ZPBP2, VGF, FBXL8, USH1C, UNC13D, GIP, DHRS2, ELK4, CCN1, SLC11A1, USP14, RAB15, CDK5, TGFBR2, VPS54, KIF23, PLK3, CASP7, TUBGCP5, OPRM1, GPX1, MTREX, IL36R, TGFA, UBXN2A, HTRA2, MGST3, SRC, CDK4, CXCL9, KIF9, PIK3CA, SYT4, KCNQ2, CDH5, NALF1, DAZ3, STK11, EIF2AK3, DACH1, SH3BP5, RALB, EIF3C, SCARA3, C1QTNF1, DEAF1, DNAI3, UXT, LDLRAP1, LRRTM2, RELA, MMP2, FZD6, SLIT2, NLRP3, INA, WHRN, SMN2, VEZF1, OSR1, CYLD, MAPK4, DYNC2I1, GABRB1, CTNNAL1, TPPP, KBTBD7, YES1, PRLH, OC90, TADA1, PMAIP1, IL2RG, LGALS8, SLC27A2, SDHA, USO1, VMP1, JAKMIP1, PHF10, DNAJC13, EGLN1, GCM1, CCL3L1, PHLPP1, ERO1A, SETX, SRP54, LGR4, HECTD1, HELZ2, NEFL, SLC8A3, RTN4R, GRM7, SRD5A1

Column: peerj-13-20467-s006.xlsx-c5_go_v2023_2_Hs_symbols-Unnamed_212
Genes (798): PIERCE1, GPR21, TENM2, NXF1, NOP53, CD34, GCC2, PIKFYVE, CCNT1, EXOC6B, WNT4, BRCA2, DCX, SLC12A2, RNF146, SLC6A6, NRDE2, FAM110A, GABRQ, FAT1, TLR4, CTSL, SLC2A4, MIB2, ZFP36L1, MTLN, CHMP1A, OR4C15, FBXO5, POGLUT3, DUSP16, NLRX1, FCRL3, HSPD1, CD55, SOST, SCIMP, GET4, ZDHHC16, TMEM38A, CD74, SETX, HNRNPK, TMED10, SNCAIP, GSK3B, RADIL, DECR2, MMP20, DDRGK1, CRIPTO, NEU4, HECTD1, NPR3, LTB4R, H4C2, HBB, CX3CL1, MYOCD, ELOVL2, CDK6, SIX2, UBQLN1, EFHC1, NUAK2, SLC7A11, LIN52, DLX6, PRDM15, CPLANE1, GATA1, IDS, DGKE, PPIB, SFRP1, SYT9, RNF128, SIRT3, IL17RC, GPR63, SESN3, DLD, KAT8, COBL, NMT1, PDE3A, KCNA7, MID1IP1, TAF6L, SLAMF6, OCRL, EPPIN, LY6H, TNF, F2RL1, LAX1, EDN3, CTSW, WFS1, CLU, KATNB1, TLR3, SYT5, PAFAH1B1, STAT6, ELL, FXN, PLK2, IL12B, PPARGC1B, GABRB2, DYNAP, MMP12, CD81, EDIL3, SRD5A2, TRMT11, MYSM1, P2RX2, SLC16A8, CCND1, CXCR6, MMP28, MAGEC2, LRRC59, TADA2A, ENPP2, VIM, FOXI1, TBC1D22A, RNF19B, OVOL2, SNCA, MIGA2, HUWE1, KCNJ8, LRP2, EGLN2, ITGB3, SASH3, RPS27, MAD2L1, OR4F29, FIS1, SYNGAP1, HMGCS1, HJV, GRIK3, OS9, SLC6A18, PTPRF, SEC61G, COP1, MGST2, CKS2, SLIT2, PRKCE, GDA, CDK13, NCOA1, HOXD10, RMI1, GPR4, ZBTB7B, STK11, PML, GRAMD4, RNF213, CLDN19, EIF3F, PLA2G5, RARA, SLC1A1, RPTOR, VPS35, WNT11, MAPK15, EPHA2, IFNA8, RBPJ, NTRK3, CSF1, TACC3, PYCARD, GJA1, RTN4RL1, PLCG2, GRIPAP1, MON2, CHD3, LEP, SIX5, TPR, INO80E, CDK2, INS, KNTC1, HHEX, H2AX, TUBGCP6, GNB2, USH1G, C1QTNF12, FOXP3, NUF2, LPAR3, NOL7, PSMB9, SMAD6, STRC, SEC24A, XIRP2, KCNC2, AURKC, HS3ST3B1, F8A2, LGMN, DHODH, PRKAG2, CCR4, KLHL25, NFKBIA, IFT52, CXCL13, ORAI1, IL1RAP, NAP1L1, KPNA6, STYXL2, MMUT, PPP6R2, UTRN, GPAM, PIN1, VPS33B, UBXN2B, CTSB, RELN, LCK, EXOSC2, DKC1, FAXDC2, VCP, HCRTR2, WNT3A, CCL21, RRP8, IL5, TSPAN32, CFAP206, NECAB3, SLC27A4, CEBPA, MYH7, KCNE2, SCN3B, HLA-G, D2HGDH, BLTP2, CERS2, NFE2L1, BRAT1, PIERCE2, COL5A1, DNMT3B, IRGM, CNTNAP2, IDH3A, PCDHB8, ETS1, CD24, BNIP1, HCLS1, PRKN, VTI1A, MTSS1, NALF2, FOXK1, MAPK14, SLC39A6, RAB6D, WASL, DIPK2A, CNTN4, ZAP70, QPCT, LTA, SERGEF, GSTZ1, VPS33A, SKA2, RUNX3, LMO3, ANXA1, DMRT1, C11orf24, UCHL1, SSR1, TMF1, ZC3H12A, LGALS9C, NUDT21, PCSK5, KARS1, FLRT3, FLOT2, CXCR1, KLF4, KCND2, P2RX4, ELAPOR2, MT1M, TMEM39A, NAMPT, CCL11, NDUFB8, RAMP1, RFC2, PPIF, PIGF, GPER1, GATA4, MAPK6, KHSRP, RAB27A, NDUFS5, SDC4, ELANE, TFPT, NFKBIZ, EIF3CL, DUSP22, SLFN13, CXCR4, XRCC1, LAMA3, KCNN4, CHD7, LIMD1, PTPMT1, PLA2G2A, FGFR2, PKD1, EXOSC8, UGT2B15, DZIP1, TREX1, SPRR2E, CRTAM, GPSM2, SERPINF2, DPY30, FGF1, CTDSP2, CDK1, SYNE4, CYP1B1, RSPH1, CCN2, SECISBP2, FYN, DACT1, UPF1, MT3, PTPRZ1, RICTOR, PER2, EPHA4, KCNQ1, STAP1, DHX35, LRSAM1, SYT1, YTHDF2, THAP7, PRAP1, RGN, IL10, PITPNM1, TTYH1, CUL3, PLA2G2D, PRAG1, CDK5RAP3, CATSPER1, CNTN2, HTR4, GAP43, SNTA1, OR2T2, TAOK1, LTF, CEL, CCDC88B, CAV2, GAL, SLC26A6, PTPN18, KCNH1, CREB1, RAB7A, FBXO10, MSRA, GLYATL2, SLC4A11, JADE2, DGKZ, PINK1, SEMA4B, CAPRIN1, KIFC1, GPM6B, FOSL1, WNT3, TGFB2, THBS4, DNAI4, EGF, EXT1, SMAD7, FMO1, CLOCK, CFL1, STK17A, CFTR, SLC26A5, IL23R, GPC4, BOK, IMPDH2, SIN3A, NECTIN3, PKN1, DDR2, UPRT, HRH2, DDR1, SCX, FOXO4, NKX6-1, TPRG1L, CTIF, RGS19, SOX11, FETUB, ERI1, IL31RA, JMJD6, PTGER2, RRM1, UBXN1, MRPL11, PTDSS1, MYDGF, GHRH, EGR1, CDX2, NUDT16, FXYD1, SOS1, KISS1, IL20RB, CD47, WDR81, CDK5R1, DCP1B, LCE2D, SLC9B2, FGF4, NFKBIB, KLK8, RPL7, FUT3, ECM1, PRNP, PPP1R16B, COL17A1, GPKOW, DYNC2I2, SERAC1, MYL12A, DAZ4, NSG1, CSHL1, SLAMF8, CBLN1, SMUG1, SDCBP, TBC1D3D, HAND1, DAPK3, SIPA1L3, P2RX7, STRADB, PPP3CA, DDX5, SDHB, SLC16A1, KCNQ3, LRRC14, GCG, NCR3LG1, THOC5, TEK, IL1B, SLC24A2, ERCC2, SMAD3, FRK, CNR1, EPGN, SPARC, KCNAB3, FOXF1, IFT88, MED13, UBE3C, OVOL1, UBE2O, C2CD5, CDKN1B, YTHDF1, COL4A3, GSC, MIIP, NEGR1, PKN2, EZH2, OR1F1, GCLM, ZMIZ1, MAS1L, CDADC1, PPEF2, CCDC40, IGSF21, RAB10, STEAP4, DMRT2, FKBP8, COX7B, SDC1, MAPK1, NOD1, NR4A3, JAK2, TYR, EP300, HOXB3, KIF25, TIMP4, MAP2K2, IL2, EMC10, CX3CR1, MYOF, SETBP1, JTB, PDE6C, EIF2B3, CACNG2, MTPAP, STARD4, RANGRF, USP7, PLK1, POFUT3, CDK5, RIGI, IL12A, CAV1, TGFB1, CD38, CLASP2, LAMP1, CFH, SMARCA4, HACD1, CARD8, CXCL12, DGCR2, DCTN6, PARK7, FOXC2, LATS1, NOD2, TNFSF8, CCL2, IFNB1, HCFC1, KCNB1, RAD21L1, ITGA9, TAF11L8, NR1D2, F12, PPM1A, TNFAIP3, KIF14, GSN, IQGAP2, PFN1, CAPN3, PLEKHA1, HECW1, PIK3CA, CORO1C, DDB2, CLPX, COL1A1, MLXIP, NOS2, CDH5, HSPA8, F2R, GATA6, DCST2, PDE6H, TIMD4, MFSD2A, FZD7, SLC1A3, NCF1, DDI2, TRPV5, KCNAB2, NOS1AP, NHEJ1, HIF1A, PEX5, CRY1, PAFAH1B2, CCBE1, N4BP1, DNAJC6, B4GALT6, KRAS, DDX27, CD300A, SLC25A23, SIRT1, EPHB1, CYP27B1, FGF13, RHOA, KIF2A, EEF2K, CSF1R, SRPK1, GOLPH3L, LTC4S, CASP3, GDF2, SPAG9, PCID2, MCF2L, HADHB, PRMT1, CHADL, SLC4A7, PHF13, PPARG, GUCY2F, TRIM27, BAX, PMS2, NCSTN, HMGB1, C17orf75, HOOK3, EMX1, ATP5F1B, OPRK1, PHEX, PKDCC, CHMP2A, DISC1, SOX18, CBX8, EBNA1BP2, CLEC7A, SIRT2, SNX2, HNRNPA0, H3C8, VEGFA, XPR1, GLS, RSPO2, CEBPG, KCNH4, DYRK3, DHCR24, CCL3L3, CEP131, DAZ2, TTC1, SMO, KLRC4, FBXO45, CASP8, TMEM102, SHH, TIAM1, RAB3D, LMBR1L, TRMT112, HOXB1, DEFB106A, HNRNPC, SH3BP5L, DNMT1, TIFAB, PIWIL2, CEACAM1, RIF1, PIM1, LRRC61, IRAK2, OR2T7, MAPK13, DRAM2, ATP13A1, EBAG9, SAP130, SCP2, NEURL1, DBN1, JUP, CEBPB, GPD1L, FZD1, TGFBRAP1, CENPH, SLC24A5, ITGB7, WNT1, LDB1, DPYSL3, PICALM, SLC22A14, NDE1, CHMP5, MYH6, FN1, GFI1B, DLC1, HIP1R, STK25, TFE3, COPS9, RABAC1, RANBP17, IFNG, WT1, UFM1, MEF2C, PLEKHG7, QRICH2, PAM, FBXO7, CDK2AP2, INO80, H3C12, RGCC, LYZL6, TMTC1, HTR2C, FERMT3, KIF4A, SYT6, TAFA3, CCIN, CTSO, FARSA, YTHDC2, TRPC1, TRADD, OCA2, RGS1, PSEN1, EIF4E, PPP1R10, DCTN1, SPRY2, KCNK13, SLC6A20, LRRK2, PARN, CYBB, IDE, ZBED2, GPNMB, ERAP2, PRTN3, RABL3, NECTIN1, CATSPER2

Column: peerj-13-20467-s006.xlsx-c5_go_v2023_2_Hs_symbols-Unnamed_213
Genes (794): SMAP1, CLDN3, FLOT1, SNX20, FARSB, QPCTL, HPCA, FOXI2, SVIL, NKX6-2, DDX1, NOS3, SEC14L2, CNTN2, KCNRG, SPO11, SRD5A3, CHMP2B, RRM1, NUP155, OPRD1, TGFB3, LBH, GLI2, GPER1, CLEC7A, SLA2, CD40, SEC24B, MAD2L2, GIGYF2, ZBED6, GPC5, LRRC15, IL33, EDN1, OSBPL10, TPX2, HOXB4, PATL1, PIK3C3, RMI1, SLIT3, CCR1, FGF5, PMAIP1, SLC6A5, UGT2B17, BRCA1, UNC13A, FUT4, CTSZ, SNX9, GNPAT, CCNA1, RNF13, PFKL, CORO2B, HIP1, WDR5, BMF, ITPR1, SLC6A2, FBXL5, STK39, KIF11, H1-0, CEACAM1, MPC2, GCLC, USH2A, POLB, PPIA, PLA2G2E, AOAH, PINK1, SLC38A1, CSF2, FXYD1, PPP6R3, JADE3, MR1, PABPC1, CDK2, TPH1, RABGAP1, HSPB8, CDK1, CEP135, SHANK2, SIRPA, FXR1, CDK6, UHMK1, ODC1, RPS27A, PRKAG3, VDR, MAPK14, ITPKA, PLD1, TGFB2, SOS2, DCST1, EMILIN1, CES1, STING1, DGCR6, SLC2A4, TNFSF9, CHRNA1, FOSL2, ZMYND15, PID1, SKA3, SLC29A1, GABRR1, GHRHR, HNRNPD, NFKBIB, DCSTAMP, GET1, MYL9, COX8A, DHX36, NPPA, TMBIM6, NDE1, KAT7, KIF2B, STX4, CXCR2, CGAS, ZNF683, PICK1, SLC24A3, PTDSS2, SERP1, KCNK15, EXOSC3, CYBC1, OR2T8, CTSS, KCNAB1, PFKFB2, COL5A1, KIF2A, RAB11A, RFC3, TNFAIP6, KPNA7, EGLN3, DPYSL5, HOXB2, PRICKLE1, EIF2B4, KCND3, THBS1, RANBP3L, IGSF9, RAB38, GATA2, HMGCS2, WDR1, PRKACA, SEC14L1, IL20RB, GAA, MNAT1, NOS1, NSRP1, FMO2, C17orf75, VCL, KIFC2, CDK5R1, PCDHB9, PIEZO1, MYOD1, CARD9, GRIK4, PPP6C, EGFR, PPP1CC, KCNN4, PSME1, NDUFB9, PYCR1, KCNC1, SLC22A12, MMP9, HECW2, DAO, RAB44, SLC27A2, CTDSPL, GPR132, EPHA4, DUSP3, ORC1, NEDD9, EIF3D, FOXO1, IST1, CD8B, TGFBR2, PKP1, OBSCN, BOLL, DMAP1, TGFB1, PTPRS, MZB1, CXCL17, NDST1, HMGB2, TRPC3, SPG11, STAT5B, SDHC, LOXL2, OR4F3, DHX33, SOX21, FBXW8, M1AP, FOXP1, NKAP, DKK1, BBS1, SLC6A7, CHERP, FZD4, KCNQ4, TBC1D3E, HES1, FGA, DNAJB13, CCN3, EXOSC9, INSL3, IL1B, SYTL1, LY6E, FOLR1, SLC25A25, SSR2, DGKG, VSIG1, IL27RA, PLPP3, OTOF, MTMR1, DBNL, MYADM, KIF4B, TADA2B, PLG, CXCL12, EPB41L3, GUCY1B1, PLK1, CSK, FCGR2B, LYPLA2, CLNK, GGA1, ZDHHC17, ERFE, CERS3, SMARCB1, COPS3, NRIP1, LYPLA1, C3, ISG15, P2RY1, CDK5, COMMD3, YAP1, SLC24A4, WNT5A, GRIN1, SIX3, KAT2B, GATA3, CLSPN, GALP, FZD2, CDON, CUL4A, GHITM, HPS6, RARG, DNMT3A, ZBTB7B, DEGS1, FGF10, CREBL2, CATSPER3, PRKRA, NPY1R, NAGLU, CACNG3, SIRT4, RNASE2, NARS1, HYAL2, EFEMP2, LILRB1, TBC1D24, HEXA, GCHFR, SLC16A9, TTC4, LTAP1, TBC1D22B, MTREX, SYVN1, EDNRB, ELOVL3, DMRT2, IQSEC2, KCNB1, FDFT1, KCNQ1, COL1A2, CHMP4C, FZD1, SMO, PAF1, FLT4, H4C3, NOTCH1, DCXR, INO80B, TMOD1, MINAR1, F2R, PPP1R17, EPX, CEMIP, SYT6, CCL3, CCKAR, PTK7, CREB3L1, DDT, FADD, SMPD1, RAD50, CCL22, COLEC10, TESK1, CHD7, IFNG, TLK2, ELF1, F13A1, SLC26A8, CFTR, DAZAP1, RNF220, HCN3, RAG1, PROX1, NFKBIZ, EGR2, MALT1, ELL2, ZCWPW1, ERMP1, RC3H1, RUNX1, SH2B3, GPR55, LCE3A, RNF31, WDPCP, EFNA2, CCL4, RXFP2, PFN1, UPF2, MT1X, ITPKB, DDIT3, IFNB1, EIF3G, RNF2, IL21R, EBP, CCNT2, YEATS4, KMO, PLK3, MMP21, C1QTNF3, NEFH, ULK1, XYLT1, OTULIN, FOXF1, CHMP6, IFITM1, KCND2, TMSB4X, FICD, MSRB2, CYBA, EXT2, DRD1, VWF, LYAR, NGFR, FOXK2, MAPK7, CUL7, ERCC1, DDX28, UBE3D, MCTP1, DIABLO, SMURF1, CCDC42, CDK5R2, PREX1, LAMTOR3, SLC4A8, PPP2R3C, DR1, FAM110C, SPOCK2, PAK3, KCNH5, POLR3A, SLIT1, MTMR4, CECR2, AXL, SLIT2, TNF, MAP2K3, NUDT19, UVRAG, THBS4, NFKB1, ATP6V1B1, CNTN5, CSMD3, NXT1, RNASEK, CFAP221, WNK2, RIPK2, GPD1L, P2RY11, NCAN, PRKAA1, SYT7, PIGG, KCTD10, EFCAB10, CMKLR1, KRIT1, TRPV6, EPHA1, NCS1, CXCL10, PLAGL2, GSDME, OR4C16, TIMELESS, SPART, VSNL1, INO80, HACD2, SELENOF, RYK, SPRR2F, ZFPM1, HDAC1, PLEKHA1, SYT17, PTPN2, UBQLN2, CARD16, ITPA, OR2T27, TMEM79, EIF4A2, GRB2, MAPK3, CRY1, VPS33B, RNF135, FKBP15, HAAO, SLFN14, EFEMP1, PRMT5, KSR1, HSPD1, LCP1, PARVA, CD74, PDE9A, SPRED1, CORO1A, NFKBIE, FGFR3, IFI16, PAK1, CCND2, GCM1, SLC1A5, CAV3, ERI2, IDH3B, IKBKG, DYNC2LI1, CATSPER2, CD8A, LIN54, ECSCR, ID4, PLK2, CEL, SKI, IL12B, RANBP2, HIF1AN, FYN, SETD1A, FKBP9, TIPARP, PDE5A, TMEM38B, DLG1, MIF, PRKD1, PPID, SIRT7, KCNA1, CCDC88C, KRT13, GNB3, SMAD4, CEBPZ, PDE8B, OPRL1, C9orf72, MLX, H4C1, SLC20A1, MRPL12, CBLN2, CAPRIN2, TMTC2, NEURL1, INSIG1, POU2AF1, PPP1R12A, NLRP3, BRSK2, LEPR, PCSK9, GABRB3, PRLH, SLAMF8, LRRC19, NODAL, PEX7, HSPH1, CCR5, IRAK3, NSD2, NR1H2, RAB17, ZC3H12A, RGS14, IL34, GPR35, DAP, HDAC2, SMARCA5, FST, HRH3, CDK9, DDHD2, RAB8A, TUBB3, VSIR, IL18, SELENOK, EMX2, CCL13, SART1, QSOX2, DDX17, FBXO11, FBXO5, LPIN1, F2RL1, DCP2, SYNJ2BP, CST7, RMI2, TANC2, KPNB1, KLF7, LYN, RIPK1, GPI, IDUA, PIBF1, LRRK2, MLXIPL, EDF1, TRAF1, GREM1, WFS1, CPSF1, NDUFS6, SLC1A2, IAPP, TREX2, SLC4A2, CELA1, EPHB2, KAT2A, SERPINA3, SNRPB2, CPLANE2, PLPP1, ETV2, CDK2AP2, TAL1, HDAC6, IGSF21, MYOM2, RBPMS2, PATZ1, LOX, CD33, TNKS, SHH, PFN4, WNT3A, IFT57, DMRT3, MMP13, TWSG1, SAP30, TRMT112, PITPNM2, CD59, SEC62, IL1RAPL1, RAB27B, JRK, MAX, GPR65, YWHAG, H3C2, HOPX, SGK1, RGS10, ITGAL, ECM1, CYP27B1, KLF4, MYH8, KATNIP, PRC1, PKN1, MAP3K13, RORA, OCLN, UBXN6, ZC3H12B, TAOK2, HLX, HOXD13, MOSPD2, PNPLA8, ZNF502, PPARG, DEFB106B, SCN4B, CYP27C1, EIF4EBP1, YARS1, LRP1, CD3D, PLCG2, F8A3, TNFRSF10A, NDEL1, HLA-B, UNC119, LMO4, DAZ3, PLCH1, SMAD2, SHOX2, FERD3L, RPL7A, INTS3, SLC16A10, RAMP2, MYH9, CASP4, CDK14, ORAI2, EMC2, LAPTM5, PIK3CB, CENPI, DNAJC1, GRSF1, KLRC4-KLRK1, STK3, SOD1, UXT, PCSK1, PPM1F, NEO1, GDF15, DNER, CHMP1B, GGNBP2, MAPK8, RWDD3, GCK, EXOC7, IL12RB1, SEMA4C, CHD4, PROK2, PSEN1, URI1, CRY2, ATP13A2, LEF1, MED13L, TAF11L9, ERCC3, BPIFA1, CYFIP1, SEC13, CLDN11, KIAA0319, STK11, SYK, CASP9, IGF2R, HAND2, RAB7A, NCK1, MICAL1, DNAAF19, B4GALT7, LDLRAD4, PTGER3, DDX11, XPA, GAP43, DDX50, HNRNPC, CTNNB1, SFRP1, GRTP1, SLC13A2, SOX17, DUSP19, DYRK1A, RAP1A, NECTIN3, COL11A1, TLR2, TSC2, SRPK2, SERBP1, SDCBP, DNMT3L, PARP2, NMI, CLU, TLR4, TAF7, NOL8, SCIMP, UST

Column: peerj-13-20467-s006.xlsx-c5_go_v2023_2_Hs_symbols-Unnamed_214
Genes (799): ICE1, RCC1, SFTPD, CHP1, THPO, NFE2L2, CDH23, ISG20, KLHL41, DLG2, WIZ, ITPR2, GABRD, TONSL, KRT2, GPR68, MACO1, SASH3, BRAF, SAE1, UBQLN3, INO80B, DDX39B, DAAM1, TAF12, NIPA1, IL27RA, CYP2A13, SNRPG, HES5, CDK5RAP2, CHMP7, PPIE, MAGEA3, PPP1R1A, GPR65, HDAC1, SPATA13, DAB2IP, PTPN20, HAP1, TMOD2, UNC13B, WDR48, DEDD2, PATL2, PIEZO1, LEP, RPS12, USH1C, KIT, LYRM4, SMAD1, HMGB1, GATA3, FZD2, EEF1A1, TPH1, KCNH6, OVOL1, TASOR, CDH1, NEK2, CCND1, CSF1R, KREMEN1, CSK, UBE4A, NLRC4, PRC1, CATSPER4, KCNC2, PPP3CA, SACM1L, PPP2CB, SLC2A2, YY1, GCNT4, OPRK1, ELF4, PGR, MAPK9, NLGN1, IL15, CCR2, SLC9B1, EPS15, EIF4A3, DRAXIN, ERCC6, SLC16A2, CEP43, TENM4, SORBS3, GPLD1, BRCA2, POLDIP2, PMEPA1, MICAL2, GPNMB, FOXO1, TREML1, RNF186, FYN, MPST, TAOK3, KCND3, RNF41, PFN2, KCNK16, FZD4, SCN5A, DDX31, PPP1R12A, HRAS, CD74, PREX2, JAM3, NOTUM, PTGER4, DTL, ATP8B1, TSPO2, PDPN, CMTM3, TSLP, PLD4, SLC24A4, PRKN, NFKBIL1, RPL7L1, SRCAP, PCYOX1L, EXOC8, PLAUR, GCLM, FAAP20, SLC4A3, FLRT1, CYFIP1, CD9, MBD5, DAXX, NPC1, CELSR1, MAP6, VEGFA, CLPB, NCOA3, GLO1, GHRL, SNX21, PRKACA, ELANE, KCNB2, CDK5R1, ERCC2, THBS1, NARS2, HOXB3, FCGR2B, CCNB1IP1, DEFB107A, RAMP3, KCNQ5, STK25, HDAC5, EDN1, CCND3, MMP14, GJC2, CENPE, SASH1, GPR35, SRPK3, RUNX2, CES2, TSSK1B, FKRP, SEC13, TMCO1, LEO1, CSPG5, TGFB3, KCNS1, MAPK8, GPC6, COL3A1, SSR3, ZNF541, TMEM102, EIF3H, KDM2B, CARD11, IFT122, POLR3B, FANCA, DUSP6, RRM2, USP7, TLR4, SLC6A6, ZBTB16, CBL, NDUFC1, SMARCB1, CDK7, FGB, DMAC1, EN1, CCL23, EIF4G1, TNFRSF10B, SELENOS, CYP17A1, JAK2, NT5C3B, CXCL6, ITGB1, POLB, MAN1B1, LPXN, TRPC6, SULT1C4, SMOC1, SFPQ, EPHA10, TBC1D3F, SFRP2, CASQ2, LYSET, RAG2, CDK5RAP1, NSD1, COTL1, PKP1, DDX51, LRRK2, NR1D1, EGR1, UBR2, CHADL, SIRT5, MYO18B, SLC27A5, PIGW, IL11RA, TRIP13, NOD1, EPHB3, PLSCR1, WDR5B, SYTL2, KDR, HTATIP2, YWHAG, TMEM107, CUX1, LIMA1, RFC4, MYO1C, LBP, WNK1, WDPCP, XPC, GRHL3, HOXB9, CPS1, TBC1D24, KIF2C, SEMA7A, KCNB1, CCR7, DMTF1, DCTN1, NPSR1, LYPD1, OSBPL5, WNT5A, CABP1, IGFBP3, TRAF2, PAXIP1, BBS10, MAPK8IP1, PRKAR1A, PRAP1, MAP2K4, GGT1, DHRS9, WDR19, KIF13A, ESPL1, CNKSR3, ERAP1, CXCR4, SYNC, CRY2, PSEN2, CD3E, PRNP, BAG1, TLR7, LHCGR, LAP3, EFCAB11, LYN, OGG1, IL2RB, CTSH, PIK3CD, SPTBN4, MKLN1, FOXP1, NPPA, DLG4, HTR1B, COL18A1, UPF3A, SLC25A33, SMPD2, SOX18, MNT, H3C3, HAND2, PDGFA, LRP4, SYT2, RAB8B, TYRO3, PCDHGA1, ZP3, PRMT7, SLITRK1, DCPS, COL12A1, STK4, FBXO6, H4C4, ITGAM, LAMTOR1, FBXO17, SLC13A3, NPY4R2, TAF7L, MSGN1, SLC30A6, DMRTA1, NES, SLC17A1, RHEB, TM4SF20, GLI3, P2RY12, F2, IL21, DLL1, DERL1, SAFB2, PDILT, EPHA2, DDX11, FES, SMAD3, CCL5, NETO1, NFKBIE, FZD5, TIPIN, HIP1R, CRKL, CHERP, PCGF1, IL36B, IL12RB1, HNRNPR, JMY, PPEF2, OTC, PLXND1, THAP11, CDK15, IL4, DNAL1, CUBN, RPS3, COL8A1, KAT7, MRPL13, HEXB, WNK3, HAPSTR1, APIP, SOX5, PRICKLE1, FOXC1, TXNDC5, ELL3, PAK2, DNTT, PLCG2, DISP1, DMAP1, DEK, EFNA5, GIGYF2, KCNAB2, SMAD4, SHTN1, CERS4, PNPT1, CBLN3, PLA2G2F, RABGEF1, OVGP1, KLRD1, ZNF639, DLC1, MAEL, WDR5, CENPK, FKBP4, SYT8, TREM1, FGF6, HDHD5, LCE3B, HRH4, TAOK2, SEMA4D, NR1H3, FOXP3, IL10, IFNK, MRGPRX1, CRB1, CDKL3, MAL, KRI1, SLAIN1, IFT74, CHEK1, FMR1, ITGA2, RNF20, DMBX1, C4A, CASP5, DYNLL1, SPAG9, OR2V1, ICAM1, SPI1, FARS2, GRIK5, GFER, TMSB10, NEUROD1, PAX2, HYAL1, FGF16, CCL14, KRT17, FABP5, SYT17, LRP2, DAZ4, STK3, LRIF1, VPS4A, FMO5, SYT7, UGT2B4, DHRS3, CEBPA, MYO5B, CEMIP, TNFAIP6, CORO1B, RBM24, FOXH1, SFRP1, KCTD13, OR2T29, EEF2, CHMP3, NEK10, HSBP1, KXD1, INSIG2, CUZD1, SLC6A20, FOXO4, GRIN2A, LRP3, DDRGK1, IGF1, CCNY, GCM2, PTEN, ROR2, PKP2, SEC24C, KIFC1, TSG101, ETV4, CXCL12, DHX58, COMMD9, P2RY4, TNFRSF14, DNAJC5, MED14, KIF11, NPAP1, CTSV, DPF2, SDHD, CHRNA4, TNFSF10, GPHRA, RAB11B, ZDHHC18, CNTN5, PABPN1, CYBB, CRH, TRA2B, EPHA7, RNF133, WIPI1, GPER1, H4C11, ERI3, NOL9, RAB21, CD34, ATP13A3, INO80C, SLC4A9, SACK1D, PABPC1L, EFNA1, ZFPM2, RANBP2, DBH, ICOSLG, SIK1, CYLC1, MCTP2, EDA, EIF2B5, CELA2A, SIX4, KMO, CHCHD2, KCNQ2, SLC38A2, SWAP70, RBMY1B, IL18R1, YWHAH, SETD1B, FOXI3, FGFR4, SH3RF1, NUDT7, CATSPER3, GSK3A, DDX1, VMA22, STX7, PIEZO2, NDEL1, SLC6A8, KPNB1, MYOT, HACD3, HACL1, DAZL, CHMP2A, PDCD10, MMP23B, EMC3, RABGAP1L, KCNE1, SLX9, HAVCR2, IFNE, RAB4B, NOP53, BNIP1, PML, MAPKBP1, EXOSC4, PAFAH1B1, PINX1, DNM1, ZPBP, MAP2K1, CNTN6, PLK2, STARD3, OXSR1, PPM1E, NLRX1, PIK3R4, MLXIPL, TNXB, ENPP1, HOXB5, SAP30L, HIPK2, RAP2A, MAOB, DIAPH1, OR52B4, GLRX3, RPS27L, RNASEH1, FDPS, MYD88, NOS2, FXYD2, FBH1, ZBTB1, CCN4, CLU, TYW2, SPHK2, TMTC3, RMI2, CACNG4, PSME2, TWF1, RANBP6, C1QTNF4, DRD2, NVL, SLC1A3, CELA1, SH3GL2, TAFA4, CDK5R2, B4GAT1, MYBPC3, IDH3G, FKBP1A, SRPX2, PRRC1, SEH1L, SALL1, CD81, HP1BP3, RARB, SLC11A1, MYOG, PHLDB1, SLC25A31, MACF1, BTF3, RGMA, C2, ZNF16, SPHK1, FUT5, NEFL, RAD21, IL1RAPL2, FEZ1, CFAP298, SIRT1, TLR3, EDNRA, NDST2, RNASE3, HNRNPD, GATAD1, MPP1, PLCH2, PRKCD, H1-1, ZFPM1, HES1, SLC22A1, TAFAZZIN, FAM161A, PGD, CSRP3, CLDN4, PROX1, GET3, LILRB2, NOG, RAB2B, LEF1, SPOCK3, MTMR2, PCBP1, IFITM2, EFNA3, FBXW7, VCP, CCL11, GAS6, CMC4, RGS11, ULK2, LEMD2, PRAM1, WHRN, GABRR2, CXCR3, DGKH, PLPP3, PDXP, RIF1, GSPT1, HUWE1, SHC1, PIGH, EIF3E, LIN9, SPRR2G, DDX5, SOX1, EIF5, C1GALT1, CRACR2A, ELOVL4, GNB4, PITPNM3, PFKM, NDUFS7, COLEC11, GPAM, PRKAA1, SLC27A1, PER1, SMO, SLN, CHMP5, CLGN, DUSP2, IL23A, ORAI3, RAB7B, CCL19, CEPT1, ZC3H12C, RORC, ERLIN1, SNAP25, MMP12, IRAK4, IL2RA, SIRT4, GABPA, CUL1, WNT7A, HDAC6, NLRP3, OR4C3, CPSF2, CLIP3, HLA-DOA, MSRB3, PPID, RAD51, KCNQ1, KLHL18, PSMC5, ECT2, BTG2, FPR2, SEC63, EHMT1, TADA3, IGF1R, PPTC7, PFKL, NADK, SMAP2, PDGFRA, SLC26A3, NUCLEOLIN, KYNU, TGFB1I1, KCNA2, GGA2, USP17L2, HAS2, KIF12, CPA1, TAF9, MT2A, CCDC57, SLC35B2, TMSB4X

Column: peerj-13-20467-s006.xlsx-c5_go_v2023_2_Hs_symbols-Unnamed_215
Genes (790): KRR1, NOLC1, MPV17L, PPIH, PLEKHG5, RNF138, DUSP7, FGR, GATA4, PLEC, KCNH7, SIGMAR1, CHST12, SCIN, PRPF18, CBLB, LASP1, HOXB6, FPR2, VPS4B, NTSR1, SEC16A, HRG, CPSF3, GRIN2B, IDO1, RPIA, PRKCD, PCBP4, SLC1A4, YWHAZ, SLAIN2, SMO, H4C5, CCR2, LAPTM4B, KLRK1, GHSR, IL2RA, PHYH, HOXB4, CHRNA7, IGF1, PIGK, SPARC, RBPJ, KCNE1, PPP2CA, SLC13A5, DRD2, NDUFC2, CLIC4, HCN1, GH1, TNF, MAP2K5, IFITM3, TMBIM4, SLC22A11, EPHA2, CD9, DDX52, SEMA4F, DMTN, GABARAP, DR1, FOXJ1, LRP5, CELSR2, TSSK2, FAS, LYRM7, EPHA3, CNTNAP1, LEP, HESX1, SLC25A51, KCNAB3, RAB8A, H1-10, KIFC2, PIEZO2, C19orf12, HERC1, SALL1, TPRG1L, CHMP1A, TIRAP, KAZALD1, NOL3, TICAM1, TSPY1, RAB9A, CDK16, FBXO2, RSPO1, CENPL, HMGB1, PCDHGA10, PSEN1, GREM1, CEMIP, SYT8, RAB3A, EMP2, RPLP0, DYDC1, ZMPSTE24, LARP1, C4B, THG1L, POLR3C, DMRT1, ELOVL5, TWF2, SYT3, RAPGEF2, GATA1, CSRP1, EDN1, DEDD, DONSON, NDNF, HSH2D, CXADR, KRT4, SMCR8, IFNG, SLC38A3, PKD2, IER3IP1, KCTD17, CHMP2B, CCNDBP1, MYOM1, OIP5, OR1G1, NR1H4, TAF13, GGA3, OXTR, USH1G, CYFIP2, GAB1, SLC30A5, FOXO3, KCNC3, RAPSN, COPB1, RAB12, HPF1, MARCHF7, CCL15, SAR1A, KCNN4, PPARA, NUCB1, IL4, FUT6, PAF1, CYP19A1, LILRB4, ERCC3, IL18, NEUROD1, TBC1D3G, CEBPB, ETV5, C2CD5, ITPKA, RGS16, NOTCH1, ULK3, P2RY6, TLCD3B, NLGN2, TMEM119, KCNE2, PKP3, PABPC1L2A, MT-ND6, OR4F5, CARD8, SPRR3, WNT5A, PDGFB, LIF, AUH, PIK3R1, CXCR4, MAPT, POU4F2, SRSF1, EEF1D, SEPTIN2, IL1A, MDK, CLDN5, MTMR3, DMRTA2, UBE4B, HNRNPU, CPT1A, WNT8A, TNFRSF10C, SLC39A8, RABGEF1, SLC6A3, TEX14, DIO3, NUDT8, PAQR3, DNAJB6, DNM1L, SMAD4, RIN3, RUNX3, ERLIN2, ERN1, TCP1, SCX, RAD18, CORO1C, VMP1, MT-CO1, ITGB1, IL23A, MMP24, EID2, RNASEH2A, TMTC4, JAK3, NDST3, RBP4, CXCL8, CYP2A6, ERCC6L, SLITRK2, CNR1, NGDN, CCL7, CD36, GSPT2, ITPR3, DAAM2, FBXW8, PRKAR1B, GIPC1, CLU, KIF12, USP47, DYNC1H1, GLRA1, SLC6A7, HMCN1, GPT, PRKAR1A, C1GALT1C1, DOT1L, PIK3CG, DHX9, STK4, HNRNPR, FZD3, PSME3, INO80D, DIAPH2, MAN2A1, SYTL3, OSGEP, EFNA5, KCNS2, RAB27A, HDAC10, CARD18, MMP12, SIRT2, PAGR1, FXYD4, TFAP2A, EPHB4, EPHA8, CYP26C1, TRAF5, FZD4, KPNA4, LAMP1, SHOX2, BSND, CACNG2, EHMT2, GPAT2, MTTP, SIVA1, DGAT2, RFC5, SH3GLB1, RARG, ITCH, OR2V2, SYK, CRLF1, MAPK9, SLC17A2, HSF1, CDKN1A, SCN2A, TREM2, MRI1, UBR5, CD3G, DBH, IFNB1, ITGA5, GABRE, DLST, SELE, DAPK1, ZNF675, CUX2, HCK, LRP4, CNOT1, CFAP410, TGFBR1, FLNA, IBSP, DRD1, HADH, CATSPER4, CHP2, COL8A2, DLX1, SLC24A5, RNF148, ERBIN, CRHR1, IL12B, KIF3B, ZSCAN21, HEXA, NIPA2, MAL2, TM9SF4, PDXP, CASP1, UNC13C, PPARG, PLIN5, SOX4, NETO2, ZC3H12D, ELMOD1, CEMIP2, CHD7, SIRT6, M6PR, SLC39A9, MAD1L1, TBC1D24, EOLA1, HDAC6, NGF, SLPI, GSK3B, GABRR3, GPR158, RARA, DOCK7, SH3RF1, CCL2, STAB1, SPINK1, SWAP70, ZBTB10, TECTA, EMC4, PAM, SELENOT, F10, CASP6, KCNC1, HRAS, GDNF, SAMD8, EIPR1, KIF3A, DERL2, SLC26A6, PFN4, WDR35, DDX54, CAV1, MFGE8, SLC25A1, ATP13A4, PHOSPHO1, TAF8, EXT1, WNK3, TRMT13, CCL13, CROCC, PTPN21, CHMP4A, KASH5, SLC4A4, FBL, KDR, RNF111, PFKM, TUBB, CDKL5, SLC9B2, MAJIN, KHSRP, CIRBP, EIF3I, LGALS1, DMAC2L, GPSM2, LIMCH1, TYROBP, PRAG1, SETD2, PAK1, COL1A1, KCNQ3, PTPMT1, FGF1, CPA2, MACF1, IGF1R, FZD5, ELAVL4, PBRM1, PEX11A, STXBP1, PSMD9, DAZ1, IL10, YEATS2, GPR171, NEURL1, NDUFS8, FOXP2, MNDA, NF1, CCL24, COL13A1, HLA-DRA, MAP2K6, IL2RB, TONSL, PDCD6, SNX22, LAT, SRP54, ITGA3, HYAL3, GLMN, FER, SBNO2, EN2, MED15, P2RX1, RRM2B, RNF5, PDGFA, PDE10A, NOB1, KCNA3, EDN2, SYT9, CYLC2, SH2D1A, CACNG5, CDH5, XCL1, FSHB, FARSA, BBS12, RNF20, HNF1A, MAG, TNFSF14, TMOD3, WFDC1, NUP98, CCT5, SPP1, TBC1D2B, SLC51A, GPR75, CFLAR, REG4, UGT2B7, HEXB, DDIT3, PAH, BRD8, KITLG, NOD1, PTEN, SLC2A4, DHTKD1, PRKAA1, ZPBP2, CUL2, PPP3R1, KLHL22, PHLDB2, LYPD6, PRNP, TMSB15A, FOXC2, RPS28, TAF9B, EGR2, RNASE4, CDK5RAP1, MRPL14, L1CAM, GRIN1, SOX6, WNT11, SPTA1, ZP4, HCN4, PAX8, PLA1A, CRISPLD2, PSMD10, NHLH2, RND2, SNX4, NKX6-1, KCNS1, SULF2, RNF208, DKK1, SNAI1, EXOSC5, PRKDC, SEC24D, SMURF1, IGFBP2, CDK5RAP2, DDX3X, MMP15, EMX1, COL15A1, NPC1L1, NR1H2, KALRN, SASH1, SUPV3L1, GPR137B, SIDT2, EFCAB9, CYP1B1, SMAD2, IL23R, IFI16, GATAD2A, IL6, COLEC12, MC4R, CCNYL1, FKBP1B, DGKQ, FRK, SGTA, CDH10, DES, DEFB107B, FGF7, LMO2, DAZL, LIMA1, SYT2, CD93, CERS5, CCN5, INSR, NOD2, PABIR1, GADD45A, CHEK1, MISO1, DCT, EIF3F, WNT5B, GPHRA, ZNF692, NEDD4L, CTSW, CPTP, APOA1, H4C12, TAF11, GET4, IL12RB2, ZDHHC2, SLC45A3, OR2T3, CTNNA1, TLR4, PDGFRB, SMPD3, FLRT2, IRF1, PLK1, PRDM1, STARD13, DUSP22, RAD51AP1, PER2, NRDC, EFNA4, CHP1, CERK, ITGB2, KIF16B, SYNCRIP, PLEKHF1, KIF13A, C11orf65, DYNLT2B, COL4A1, WNT10B, UBQLN4, TMEM98, FBXO7, CDK5RAP3, H3C4, PRKACA, PLK3, FOXK1, CELF1, EME1, PIK3CA, MAP2K2, CXCL9, PPP1R1B, KNTC1, GNB5, PCGF2, SMARCC1, FGF17, TP53, MYOCD, LCE3C, PFKP, FEZ2, HIRA, LHX3, CBLN4, GBF1, MAP1B, DDX21, SIN3A, RAB5B, SMARCA4, F2R, EPS8, BAG2, PCMT1, VAMP3, CCR5, EFCAB12, XBP1, GML, PPM1F, UBASH3B, IHH, BNIP3, HTT, DEGS1, RNF168, TNFRSF18, GTSE1, STAT5B, MC1R, TLR9, CMTM3, CHMP6, EPHB1, POU2F3, SOX10, MYH9, MICAL3, KDM1A, LYAR, SLC25A22, CTF1, MYO1E, RANGAP1, PLA2G5, COA8, ILDR1, UGGT1, FDX1, KDM5B, DDX39A, F3, GAST, SIGLEC15, USP36, CYBA, UPF3B, TTK, HUNK, WDR19, IL10RA, SLC26A8, EIF4E, GFI1, EDAR, PTGFR, FAM107A, SPX, DLL1, MAPRE1, TGFB1, SKI, FOXP3, SYNE4, FEZF1, LRSAM1, NDUFA1, SLC6A9, ZNF683, NPY5R, PPM1A, INO80C, TMED2, EFNA2, DRC2, CD80, VIT, CSF2RA, PSD, PRMT5, NCOA1, ZDHHC19, CCDC61, NLRP1, VEGFA, PTCH1, MT3, SLC10A1, FAM161B, ZCWPW1, KCNK17, SLC27A1, NPEPPS, MTMR4, PLCL1, GPHRB, GDF9, PPARGC1A, CASR, STOM, DLG1, NAF1, CEP43, SYNE1, CRYBA1, IFT172, TSPAN18, IFT80, FANCD2, FUT8, GLRX5, MSMP, PRKCE, OSBPL8, LRG1, ZIC3, TDO2, OASL, CLN3, CBS, OR4C45, CCNB2, NPPB, TP53BP1, MSX1, CYLD
